Paper: PMC7325945
Gene lists read by software from the paper's tables and supplementary files (Rummagene). Names were converted to human gene symbols, whatever the organism studied; row order is not kept.

Column: Table_1.XLSX-Table_S3-Table_S3_Summary_of_DEGs_I-LDA_vs_I-CON
Caption: related to pathogenic bacteria based on the common pathogenic bacteria list of our laboratory (**Supplementary Table S1**)  Click here for additional data file
Genes (748): A4GNT, ABCA5, ABCB4, ABCC2, ABCD4, ABHD15, ABL2, ACBD4, ACSF3, ACSM4, ACTR5, ACVRL1, ADCY9, ADPRM, AGBL1, AHRR, AIMP2, AKAP5, AKR1D1, ALG9, ALKBH4, ANGPT1, ANKRD24, ANKRD29, ANKRD53, ANKS3, ANKZF1, APBB3, APLN, APOBR, APOE, ARFGEF3, ARHGAP44, ARHGEF11, ARHGEF40, ARID3C, ARK2C, ARMCX4, ARX, ASB9, ASPHD2, ASPRV1, ATAT1, ATG16L2, ATG7, ATP10B, ATP1B3, ATP4B, ATXN7, AUNIP, AUP1, B3GNT9, BAG2, BBS5, BCAS4, BCDIN3D, BCO1, BDH1, BEND7, BEX3, BLK, BMP2, BMP5, BMX, BPGM, BPI, BSCL2, BST2, BTC, BTG2, C1D, C4BPB, CA14, CA9, CACNA1F, CACNA2D2, CACNA2D4, CADM3, CADPS, CALHM5, CAPN10, CAPSL, CARD10, CARF, CASR, CAVIN4, CBL, CC2D2A, CCDC146, CCDC171, CCDC85C, CCDC91, CCL14, CCNYL1, CCPG1, CD19, CD200, CD209, CD44, CD68, CD80, CD8A, CDCP1, CDH15, CDH9, CDHR3, CDO1, CDON, CELA2A, CELF1, CELF5, CELF6, CENPI, CENPQ, CEP95, CERS1, CERS4, CETN1, CGRRF1, CHAT, CHEK2, CHRNA7, CLCN6, CLDN2, CLEC2L, CLMN, CLOCK, COL14A1, COL1A1, COL1A2, COL27A1, COL3A1, COL6A6, COL8A1, COL9A1, COMMD10, COPRS, CPA2, CPNE7, CPNE9, CPSF4L, CPSF7, CRACR2A, CRACR2B, CRISPLD1, CRPPA, CSRNP3, CTNNA2, CTSD, CTTNBP2, CTU1, CTU2, CWF19L1, CX3CL1, CXCL8, CXXC4, CYP20A1, CYP24A1, CYTH3, DAGLB, DCLRE1B, DCN, DCTD, DCUN1D2, DCUN1D3, DCX, DDOST, DECR2, DGAT2L6, DGCR8, DGKH, DGKI, DHTKD1, DKKL1, DLGAP2, DNA2, DNAH7, DNAI4, DNAJC16, DNAJC27, DNMT3A, DOK7, DPT, DRAM2, DRC3, DTL, DUSP16, DUSP18, DYNLT2B, DYRK4, EBF2, EBP, ECT2L, EEPD1, EFEMP2, EFNA5, EIF5A2, ELAVL3, ELL2, ELOVL4, EMILIN2, ERAS, ERCC6, ERICH1, ERO1A, ESPL1, ESRRB, ETNPPL, EVA1C, EXTL2, EYA1, F11, F2R, F5, FABP3, FAM111B, FAM124A, FAM131C, FAM20A, FAM219A, FAM234B, FAN1, FAP, FAS, FBXL20, FBXO24, FCGBP, FCRL5, FER, FGF12, FGF14, FGL1, FHIT, FLCN, FMR1, FOXA2, FOXN3, FRAS1, FRMD5, FRY, FSD1, FSHR, FSTL1, FZD2, GARIN3, GCNT3, GCSAM, GDPD5, GFOD1, GH1, GHR, GHRL, GIMAP2, GJB1, GLI3, GNAI1, GNAO1, GNG8, GPAT4, GPN3, GPR12, GPR85, GPRASP2, GRID2IP, GRIK2, GRIK3, GRIK5, GRIN3A, GRIP1, HAL, HAO1, HAS3, HAVCR1, HDC, HEMGN, HEY1, HFM1, HHIP, HHIPL1, HK3, HMBOX1, HOMER1, HOMER2, HOOK2, HOXB3, HOXD3, HPCAL4, HPSE2, HSD11B1L, HSPA12A, HTRA4, IFFO1, IFFO2, IFNE, IFT88, IGF1, IGFBP6, IGFBPL1, IGHMBP2, IL17RD, IL17REL, IL18BP, IL19, IL1RAP, IL24, IL25, IL2RG, IL7, IRF2BPL, ISLR2, ITGA10, ITGA6, ITIH3, ITPRID1, IYD, JAKMIP3, JMJD4, KANSL1L, KCNA7, KCNG3, KCNH1, KCNIP2, KCNJ11, KCNJ13, KCNJ9, KCNK18, KCTD6, KCTD8, KDM7A, KHDRBS3, KIAA1614, KIF18B, KIF26B, KIT, KLC2, KLF10, KLHDC1, KLHDC7A, KLK13, KRT7, KYNU, L1TD1, LAT, LCP1, LDB1, LEKR1, LEMD2, LETM1, LIX1L, LMAN1L, LMF2, LNPEP, LRAT, LRATD2, LRIG1, LRRC34, LRRC3B, LRRC40, LRRC45, LRRC4C, LRRC66, LRRC8E, LYAR, LYZL6, MAN1C1, MAP3K12, MAPK10, MAPK8IP1, MARVELD1, MAST4, MBLAC1, MBLAC2, MC2R, MCHR1, MDGA2, MDM4, MEFV, METTL1, METTL21A, MEX3A, MGAT5, MGP, MILR1, MIS18A, MKRN2OS, MLKL, MOCS3, MORN4, MRGBP, MROH2B, MRPL11, MRPS12, MTF1, MTMR7, MYLK2, MYLK3, MYOC, MYOF, NADK2, NAIF1, NAMPT, NANOS1, NAT8, NAV1, NDC1, NDUFAF2, NDUFAF6, NDUFAF7, NEGR1, NEK11, NEUROG1, NFAT5, NFATC3, NFIB, NLGN3, NME9, NMRK2, NNAT, NOC3L, NOCT, NPC1, NPHP1, NPR1, NPY5R, NR1D2, NRIP2, NRM, NRP1, NRSN1, NTN5, NUDT16, NWD1, NYNRIN, ODAD4, ORC6, OTOA, OTOP2, OTOS, OTUD4, P2RY12, P3H1, PAGR1, PALS1, PBK, PCSK5, PCSK6, PCYOX1L, PDE4D, PDGFA, PELI2, PEX2, PFKFB1, PGPEP1L, PHF10, PHGDH, PHLDA1, PHYHIPL, PIEZO2, PIF1, PIKFYVE, PITPNC1, PIWIL4, PKD1L2, PLA2G1B, PLAC9, PLAG1, PLAGL2, PLAT, PLCB2, PLCH1, PLCXD3, PLD5, PLK2, PLK3, PLVAP, PLXNB1, PMP22, PNKP, POGLUT1, POLR3C, POLR3H, POP1, PPP1R3A, PPP2R5B, PRAM1, PRDM1, PRDM10, PRICKLE1, PRIMPOL, PRKCQ, PROB1, PRR22, PRR5L, PRRC2A, PRRX2, PRSS23, PSPN, PTGS2, PTPN11, PTPRD, PTPRK, PTX3, PUDP, RAB11FIP4, RAB26, RAB40B, RAB7B, RABL2B, RAD51B, RAPGEF3, RAPGEF4, RARRES1, RASSF8, RBAK, RBM46, RBP7, RDH12, RDX, REC114, RELN, RFX2, RFX3, RGS21, RGS22, RGS4, RGS6, RHBDL3, RHNO1, RHOBTB1, RHOG, RHOU, RIBC1, RIMBP2, RIMKLA, RIOX1, RNASE6, RNF13, RNF133, RNF182, RNF2, ROBO4, RRAD, RSAD2, RTTN, RUBCN, RYR2, S100G, SALL1, SALL3, SAMD4B, SEMA5A, SEMA6D, SERGEF, SETBP1, SFT2D2, SFT2D3, SFXN3, SGPP2, SH2D7, SH3GL2, SHROOM4, SIDT1, SIGMAR1, SIM1, SIPA1L2, SIRPA, SIRPB2, SKIDA1, SLC10A5, SLC10A7, SLC16A10, SLC16A11, SLC16A12, SLC16A14, SLC16A6, SLC17A8, SLC1A2, SLC25A23, SLC2A12, SLC2A13, SLC35D2, SLC35F1, SLC36A3, SLC38A6, SLC38A9, SLC39A14, SLC43A1, SLC4A8, SLC5A10, SLC67A1, SLC6A7, SLC7A2, SLC9A4, SLCO3A1, SLFN11, SLIT2, SLITRK4, SMAD6, SMIM19, SMOX, SMTNL2, SNAI2, SNAPC3, SPARC, SPATA31F3, SPICE1, SPON1, SPZ1, SRPX, SSX2IP, ST3GAL4, ST6GAL2, ST7, STAG1, STAT4, STAU2, STEAP1, STING1, STK33, STMN3, STOX1, STRIP2, SULT1A3, SULT2A1, SYTL5, SYVN1, SZT2, TAF1C, TAF7L, TANC2, TBC1D24, TCAIM, TCAP, TCIRG1, TCN1, TDRD15, TENM3, TEX10, TEX47, TFAP2B, TGFB2, THAP9, THNSL2, TIMD4, TMED3, TMEFF2, TMEM119, TMEM132D, TMEM134, TMEM144, TMEM156, TMEM161A, TMEM168, TMEM192, TMEM201, TMEM245, TMEM265, TMEM63A, TMEM63B, TMEM88, TMSB15A, TNFAIP3, TNFRSF21, TNFSF14, TPCN2, TPST1, TRAIP, TRERF1, TRIM13, TRIM65, TRIM66, TRIT1, TRPC5, TRPM4, TRUB1, TSC2, TSHZ1, TSPAN10, TSPAN17, TSPYL5, TSSC4, TTBK1, TTC21A, TTC23L, TTC33, TUBGCP3, TULP4, TUSC3, UBL4B, UGCG, UGGT2, UIMC1, ULK1, UNC13D, UNC79, UTRN, UTS2, UXS1, VASH2, VAV3, VEZF1, VGLL4, VSIG10L, VWA2, WDFY1, WDR35, WDR5B, WDR62, WDR83, WEE1, WRAP73, XXYLT1, YEATS2, YIPF4, ZBTB17, ZBTB20, ZBTB37, ZC3H12C, ZFAND4, ZFAT, ZFHX2, ZFYVE28, ZHX3, ZKSCAN4, ZNF114, ZNF175, ZNF212, ZNF248, ZNF251, ZNF260, ZNF276, ZNF331, ZNF333, ZNF35, ZNF385A, ZNF385B, ZNF414, ZNF470, ZNF594, ZNF615, ZNF653, ZNF674, ZNF697, ZNF835, ZNHIT2, ZPLD1, ZSCAN25, ZSCAN26
